Gene lists read by software from the paper's tables and supplementary files (Rummagene). Names were converted to human gene symbols, whatever the organism studied; row order is not kept.

Genes (25): POU5F1, SHBG, CYP17A1, PPARG, PRLR, TNF, CYP1B1, SULT1E1, ESR2, CYP19A1, IL6, VEGFA, COMT, TGFB1, ESR1, AR, AKR1C4, PGR, CSHL1, SRD5A2, GHRHR, PRL, ADH1C, HSD17B1, FGFR2
Column: bcr3337.nxml--Genes
Caption: ET users (Table 3) there was an association between a variant in the cytochrome P**4**  Top twenty single nucleotide polymorphisms (SNPs) that showed the strongest heterogeneity in association between never hormone therapy users (N = 1,008) and postmenopausal current estrogen and progestin users (N = 248), by P for interactionPRLESR2TNFCYP1A1/CYP1A2SHBGPGRPPARGVEGF

Genes (7): PRL, VEGFA, TNF, SHBG, PPARG, ESR2, PGR
Column: bcr3337.nxml--Gene

Paper: PMC4053113
